Gene lists read by software from the paper's tables and supplementary files (Rummagene). Names were converted to human gene symbols, whatever the organism studied; row order is not kept.

Genes (40): DPP7, ACTA2, ALPL, BCL2, CNR1, CFTR, BECN1, ATF6, CHUK, CDK2, DPP9, CXCR3, CAPN1, CTSD, CARM1, DNMT1, CD36, EGFR, CNR2, BAX, ADORA2A, AOC3, ACHE, CYSLTR2, CASP1, CTSL, CASP3, BRAF, BLM, CACNA1H, DYRK1A, CCL2, AKT1, CYCS, AKT2, ABCC1, CAMKK2, ADAM10, AGER, DPP4
Column: CCADD-21-4-452.nxml-Table_1-Gene_Name

Genes (40): F3, FASN, ITGB1, KLF5, LCN2, GLB1, FABP4, GPR35, FFAR4, MAN2A1, LDHA, LGALS3, GGPS1, KDM1A, HMOX1, IL1B, IKBKB, HSD17B10, HAVCR1, GYS1, EPO, GRB2, FAAH, GSTP1, GAPDH, F13A1, ICAM1, HK2, INSR, LGALS1, HMGB1, IL10, IRAK4, HK1, HSP90AA1, HSPA5, KLK1, GPBAR1, GPT, GLS
Column: CCADD-21-4-452.nxml-Table_1-Gene_Name_1

Genes (40): MAPK1, PIK3CG, PLAT, NLRP3, MET, PIK3C2G, PIK3C2B, PDE5A, MAPK3, PDE11A, PPARA, MGAM, MAP3K14, NOS2, MMP3, MTOR, NOS1, OGA, PLIN2, MMP1, PDGFRB, NT5E, NOX1, P2RY12, MAP2K1, NPHS1, PIK3C2A, NFKB1, MAPK14, PIK3CA, PIK3R1, PPARGC1A, PIK3CB, MME, NOS3, NR3C2, NFE2L2, MAPK10, MPO, P2RX4
Column: CCADD-21-4-452.nxml-Table_1-Gene_Name_2

Genes (35): THRA, SLC5A1, SLC2A1, STAT3, PTGS2, SLC6A2, PRKCA, SLC6A4, TFPI, SI, PRKACA, PYGL, VIM, SLC5A4, SLC29A1, SIRT1, TYRO3, PRMT7, SLC5A2, PYGM, VCAM1, TMPRSS6, TP53, TGFB1, SRC, PTPN1, PTGS1, SREBF1, RELA, PRKCZ, SCD, WT1, SELE, TNF, SIRT2
Column: CCADD-21-4-452.nxml-Table_1-Gene_Name_3

Genes (12): AKT1, IKBKB, TP53, PIK3CA, MTOR, MAPK3, NOS3, ITGB1, MAPK1, EGFR, NFKB1, RELA
Column: CCADD-21-4-452.nxml-Table_4-Gene_Name

Genes (12): EGFR, PIK3CA, MTOR, RELA, NOS3, NFKB1, MAPK1, IKBKB, MAPK3, TP53, ITGB1, HSP90AA1
Column: CCADD-21-4-452.nxml-Table_5-Compound

Paper: PMC12272070
